Paper: PMC8687240
Gene lists read by software from the paper's tables and supplementary files (Rummagene). Names were converted to human gene symbols, whatever the organism studied; row order is not kept.

Column: SYB2-12-39.nxml--Genes
Caption: predicted dysregulated pathway, there are 19 genes reported to be related to glioblastoma. Table **3**  Genes that are reported to be related to glioblastoma in the predicted dysregulated pathway in literature with corresponding PUBMED IDs [21]TP53NOTCH1MDM2MDM4CDKN2ACDK4RB1CDKN2BPIK3R1CPT1BSSTR4E2F4MUC4STAG2RIMS2ABCA2EIF3AGPC1NLRP3
Genes (19): ABCA2, CDK4, CDKN2A, CDKN2B, CPT1B, E2F4, EIF3A, GPC1, MDM2, MDM4, MUC4, NLRP3, NOTCH1, PIK3R1, RB1, RIMS2, SSTR4, STAG2, TP53
